Paper: PMC7430666
Source: Rummagene, which extracts columns of genes from supplementary tables. Genes are given as human symbols even where the study used another organism, and not in the table's order.

Column: supp_073528.119_Supplemental_Table_S5.xlsx-Sheet1-gene_id
Caption: Supplemental Material
Genes (1264): AAR2 ABCB10 ABHD17B ABHD17C ABL2 ABT1 ACAT1 ACP2 ACSL4 ACVR1B ADAR ADCY3 ADM2 ADO ADORA1 AFF1 AFTPH AIMP2 AJUBA AK6 AKAP17A AKIRIN2 ALG1 ALG11 ALG2 ALKBH1 ALKBH2 ALKBH4 ALKBH8 ALPK2 AMER1 AMIGO1 ANAPC7 ANGEL2 ANKRD49 ANKRD50 ANKS1A ANLN ANTXR1 AP3M2 APEX2 APOL2 ARF6 ARFGAP2 ARHGEF2 ARHGEF3 ARK2N ARL14EP ARL6IP4 ARL8A ARMCX6 ARRDC2 ARSJ ASB7 ASF1B ASNS ATAD2 ATF1 ATG101 ATG16L1 ATOSB ATP5MC1 ATP5MJ ATXN10 ATXN7 ATXN7L2 AURKA AVL9 AVPI1 AZIN1 B3GALT6 B3GNT2 B3GNT5 B4GALT5 BAG2 BAG5 BAHD1 BBLN BCAR1 BCAR3 BCDIN3D BCL10 BCL2L2 BCL3 BCL7A BCL9 BCOR BDNF BFAR BICRAL BLCAP BLOC1S4 BLZF1 BMP2 BMP2K BNIP1 BOD1 BOK BOLA2 BOLA2B BORCS7 BPTF BRAP BRD10 BRD2 BRD4 BRIP1 BRPF1 BRPF3 BRWD1 BTG3 BYSL C12orf43 C14orf119 C15orf61 C19orf53 C1orf216 C1orf50 C1orf52 C22orf39 C2orf42 C5orf34 C6orf120 C6orf47 C7orf25 C8orf58 C8orf82 C9orf85 CAMLG CARNMT1 CBLL1 CBX2 CBX4 CBX8 CCDC102A CCDC174 CCDC59 CCDC71 CCDC85B CCDC9 CCDC97 CCND1 CCNL1 CCNO CCNT1 CDC25A CDC37L1 CDC42EP1 CDC42EP4 CDC42SE1 CDCA4 CDH10 CDK13 CDK2AP2 CDK6 CDKAL1 CDKN1A CDKN2B CDR2 CDT1 CEBPB CEBPD CENPL CEP350 CEP95 CERK CGAS CGRRF1 CHAC2 CHAMP1 CHCHD1 CHCHD4 CHIC2 CHMP1B CHPF2 CHRNB1 CHST12 CHTOP CIB1 CISD3 CITED4 CLK2 CLK3 CLK4 CLN5 CLP1 CLPX CMBL CMC1 CMTM4 CMTR2 CNOT4 CNPY2 CNST COA1 COA7 COG8 COIL COL4A2 COMMD5 COQ10B COQ4 CPEB4 CPSF4 CPT2 CPTP CREBZF CRK CRKL CRTC3 CSAD CSPP1 CSTF2T CT83 CTDSP1 CTSB CTTNBP2NL CTU1 CXCR4 CXXC5 CXorf38 CYB5R1 CYTH1 DAB2IP DAG1 DAGLB DAP DCAF10 DCAF16 DCAF7 DCLRE1B DCP1A DCTN5 DDIT3 DDX59 DEDD2 DENND5B DENND6A DEPDC1 DERA DEXI DHRS13 DIMT1 DIS3L DLX2 DMRTA1 DNAAF2 DNAJB6 DNAJC14 DNAJC22 DNAJC6 DND1 DNLZ DNMBP DNTTIP2 DOHH DOLK DOLPP1 DSEL DUSP14 DUSP4 DUSP8 DXO DYNLL1 DYRK2 DYRK3 E2F3 ECE2 ECI1 EDF1 EFNA3 EFR3A EFTUD2 EGFR EGLN2 EHBP1 EID2 EIF1B EIF2B5 EIF4EBP2 EIF5A EIF6 ELF1 ELK3 ELK4 ELL ELOF1 ELP6 EMC6 EPC2 EPDR1 EPGN EPOP EPPK1 ERCC6L ERCC6L2 ERF ERRFI1 ESCO1 ESCO2 ETAA1 ETHE1 EVA1C EXOSC3 EXOSC4 F2RL1 F3 FAHD1 FAM110C FAM120AOS FAM174A FAM185A FAM20C FAM216A FAM220A FAM53B FAM53C FANCE FASTKD5 FBXL14 FBXL3 FBXO10 FBXO27 FBXO28 FBXO30 FBXO34 FBXO42 FBXO46 FBXO5 FBXW7 FEM1B FEN1 FIGN FJX1 FKBP15 FLCN FNTA FOXA1 FOXC1 FOXC2 FOXL2 FRAT2 FRMD8 FSTL3 FYCO1 FZD2 FZD9 FZR1 GADD45GIP1 GARRE1 GATA2 GATA6 GATAD1 GATC GATD3 GBE1 GCLM GCNT2 GEMIN6 GEMIN7 GFOD1 GFUS GGNBP2 GINS3 GLCCI1 GLI3 GLIS2 GNB1L GNB4 GOLGA5 GOLPH3L GORAB GPAA1 GPATCH3 GPATCH8 GPKOW GPR3 GPR37 GPRC5C GRPEL2 GTF2B GTF2H2C GTF2IRD1 GTF3C4 GTPBP10 GUCD1 H1-0 H1-10 H2AX H3C12 HBEGF HDGF HDIP1 HEBP1 HERC4 HERPUD1 HERPUD2 HES7 HEXIM1 HGH1 HHEX HIVEP2 HLA-A HMGXB3 HMOX1 HNRNPF HNRNPH3 HOMEZ HOXA10 HOXA11 HOXB7 HOXC13 HOXC9 HPDL HS6ST1 HSCB HSPA8 HSPB8 HTATIP2 HYAL2 IBA57 ICAM1 ID3 IDE IDH3A IDI1 IFFO2 IFITM3 IGF2BP1 IGF2BP3 IGFBP7 IKBIP IL10RB IL11 IL1RAP IL6 IL6R IMP3 IMPA1 ING1 ING2 ING5 INIP INPP5E INSIG1 INTS6 IQCC IQCJ-SCHIP1 IRF2 IRF2BP1 IRF2BP2 IRS2 IRX3 IRX5 ISCA2 ISG20L2 ITPKB ITPKC IWS1 JAGN1 JAZF1 JMJD4 JMJD6 JPH1 JPT1 JUND KANK1 KANSL2 KAT6A KAT6B KBTBD2 KBTBD4 KBTBD6 KCTD1 KCTD20 KCTD21 KCTD5 KDELR3 KDM3B KDM4C KDM6B KHDC4 KHDRBS1 KIAA0040 KIAA0232 KIF14 KITLG KLF10 KLF16 KLF2 KLF4 KLHL11 KLHL15 KLHL26 KLHL9 KNOP1 KNSTRN KRCC1 KRT10 KRT8 L2HGDH LATS1 LATS2 LCOR LEMD3 LGMN LHFPL2 LIF LIMK1 LINS1 LLPH LNX2 LONRF3 LRATD2 LRCH3 LRP10 LRRC41 LRRC57 LRRC61 LSM10 LTO1 LY6G5C LY6K LYSMD1 MACIR MAFF MAFK MAGEF1 MANBAL MANF MAP1LC3C MAP3K1 MARVELD1 MBD4 MBNL2 MBTPS2 MDH2 MEA1 MED11 MED17 MED19 MED20 MED31 MEIS2 METRN METTL1 METTL2A METTL2B METTL6 METTL8 MEX3C MFAP1 MGA MGAT1 MGAT2 MICAL3 MICB MID1IP1 MIDN MIOS MISO1 MISP MKNK2 MKX MMACHC MN1 MNT MNX1 MOB2 MOB3A MOB3C MOGS MORC3 MOSPD1 MPHOSPH8 MPLKIP MPP7 MRFAP1L1 MRM2 MRPL17 MRPL34 MRPL36 MRPL41 MRPL45 MRPL46 MRPL50 MRPL57 MRPS16 MRPS21 MRPS26 MRPS34 MSL2 MSX1 MTCL1 MTCL2 MTERF4 MTF1 MTFP1 MTG2 MTNAP1 MTR MTRFR MYEOV MYL12B MYL6 N4BP1 N4BP2L2 NAA20 NACC2 NADK2 NAIF1 NANP NAV1 NBPF8 NCBP2AS2 NCBP3 NCOR2 NDUFAF4 NDUFV3 NEDD9 NEURL1 NFE2L2 NFIA NFKBIB NHLRC2 NHSL3 NIP7 NKAPD1 NKIRAS1 NMD3 NME6 NMRAL1 NOB1 NOC3L NOCT NOP10 NOP16 NOP58 NPIPB5 NPY4R NR2C2AP NR2F1 NR4A1 NR4A3 NRARP NRBF2 NRDE2 NRF1 NRIP1 NSF NSMCE3 NT5DC3 NUAK1 NUDT19 NUFIP1 NUP155 NUP42 NXN NXT1 OARD1 OASL OBI1 ODF2L OPA3 ORAI1 ORC5 ORMDL2 OSBPL10 OSER1 OSMR OVCA2 P2RY11 P3H4 PABIR1 PABIR3 PACSIN3 PAGR1 PALM2AKAP2 PANK2 PANK3 PAQR4 PAQR7 PCF11 PCGF1 PCNA PCOLCE2 PDCD2L PDCD6 PDE10A PDE3B PDE4D PDF PDGFB PDK4 PDP2 PDRG1 PEAK1 PELI1 PEX12 PEX14 PEX19 PEX39 PGM2L1 PHAX PHF12 PHF20 PHF23 PHF3 PHIP PHLDA1 PHLDA3 PHLPP2 PI4K2A PIAS1 PIGC PIGW PIK3C2A PIK3C2B PIM1 PIM2 PIM3 PIP4K2A PKDCC PKP2 PLAGL2 PLAUR PLCG2 PLD6 PLEC PLEKHJ1 PLP2 PLPP3 PLSCR1 PMM2 PMS2 PNMA1 PNPT1 POFUT3 POFUT4 POGK POGZ POLA1 POLD2 POLR1G POLR2D POLR3D POM121 POP5 POP7 PPARG PPAT PPIF PPM1F PPP1CA PPP1R15B PPP1R18 PPP1R2 PPP1R26 PPP1R35 PRAG1 PRDM2 PRDM4 PRKAB1 PRKCE PRKCI PRKRIP1 PRMT3 PRMT6 PRMT9 PROSER2 PRR14L PRR3 PRTG PSD3 PSIP1 PSMA1 PSMF1 PSMG3 PTAR1 PTCD1 PTPDC1 PTPMT1 PTPN9 PUDP PURB PUS3 PWWP2A PXMP2 PYCR1 PYCR2 PYGB PYGO2 QPCTL QTRT2 R3HCC1L RAB23 RAB33B RABGAP1 RABIF RAD1 RAD23A RAI1 RAMAC RANBP6 RANGRF RAP2B RARA RARG RASA3 RASSF7 RASSF8 RBAK RBBP9 RBL1 RBM15 RBM15B RBM34 RBM39 RBM4 RBM7 RBMS2 RBMXL1 RBPMS RDH11 RDH14 REEP4 REPIN1 RERE RESF1 REXO4 RGS19 RHEBL1 RHOB RHOG RHOV RHPN2 RIC8B RIOK3 RIT1 RLF RMND1 RNF139 RNF168 RNF169 RNF216 RNF217 RNF24 RNF25 RNF34 RNF41 RNGTT ROCK2 ROR1 ROR2 RP9 RPAP2 RPL13 RPL15 RPL22L1 RPL28 RPL36AL RPL7L1 RPP14 RPP25 RPP38 RPRD2 RPRM RPS10 RPS14 RPS24 RRAGA RREB1 RRS1 RSAD1 RSBN1 RSF1 RSRP1 RTL6 RTN4R RUNX1 S1PR2 SAC3D1 SACK1B SAMD8 SATB2 SCNM1 SDC3 SDE2 SDHAF1 SEC13 SEC22A SEC23IP SEMA3C SEPHS2 SERF2 SERTAD2 SETD6 SETDB1 SFT2D3 SGK1 SGMS1 SH3BP4 SH3PXD2A SH3PXD2B SH3RF3 SHB SHISAL1 SIAH2 SIGMAR1 SIK1 SIK2 SIPA1L3 SIX2 SIX4 SLC15A4 SLC16A6 SLC25A15 SLC25A19 SLC25A28 SLC25A37 SLC2A3 SLC30A7 SLC31A2 SLC33A1 SLC35F6 SLC38A12 SLC39A1 SLC3A2 SLC41A2 SLC61A1 SLC66A1 SLC6A6 SLC7A6OS SLFN5 SLK SMAD1 SMAD3 SMCR8 SMIM12 SNAP47 SNAPIN SNTB2 SNX33 SNX5 SOCS4 SON SOWAHC SOX13 SOX4 SP4 SPATA33 SPECC1L SPOUT1 SPRTN SPRYD4 SPTSSA SPTY2D1 SQSTM1 SRGAP1 SRSF8 SS18L1 SS18L2 SSNA1 ST3GAL1 ST3GAL2 ST7L STAMBPL1 STBD1 STK17A STK35 STK40 STOX2 STUB1 STX11 SURF4 SUSD6 SUV39H1 SWSAP1 SYDE1 SYNCRIP TADA1 TAF10 TAF3 TAF5 TAF5L TAF7 TAF8 TAOK3 TARBP2 TBC1D20 TBC1D22B TBC1D24 TBCCD1 TBPL1 TBX3 TBXA2R TCEAL4 TCF20 TEFM TERF2 TFAP2A TFCP2 TFRC TGS1 THAP1 THAP11 THEM4 THUMPD2 TIGAR TIMM10 TIMM10B TIMM13 TIMM22 TIMM29 TIMM8A TIMP3 TIPIN TLCD1 TLE3 TLNRD1 TLR6 TLX3 TM4SF19 TM9SF4 TMED7-TICAM2 TMEM101 TMEM11 TMEM115 TMEM120B TMEM138 TMEM147 TMEM167B TMEM170A TMEM203 TMEM212 TMEM223 TMEM243 TMEM250 TMEM256 TMEM267 TMEM43 TMEM60 TMEM70 TMUB1 TMUB2 TNFAIP8 TNFRSF10A TNFRSF12A TNFRSF21 TNFSF9 TNS3 TOB1 TOB2 TOMM34 TOPORS TOR1B TOR4A TP53RK TPBG TPMT TPRKB TPT1 TRAF3IP2 TRAF6 TRAFD1 TRAK1 TRAP1 TRAPPC12 TRERF1 TRIAP1 TRIB3 TRIM14 TRIM16 TRIM21 TRIM27 TRIM38 TRIM62 TRMO TRMT6 TRPS1 TSC22D2 TSHZ1 TSKU TSPO TSPYL1 TSPYL4 TSR1 TSSC4 TTC17 TTC32 TTC4 TTC9C TTF1 TTF2 TULP3 TUSC1 TUSC2 TVP23B TXNDC17 TXNL4B TYMP TYW1 UBALD1 UBIAD1 UBTD1 UBTD2 UFM1 UGT8 UNG UPF3B UQCC2 UQCC3 UQCC4 UQCC6 UQCRQ USB1 USP32 USP33 UST UTP23 UTP3 VAPB VAV2 VCF1 VCPIP1 VEGFA VEZF1 VIRMA VKORC1L1 VMA12 VPS18 VPS33A VPS37B VPS37C WAC WBP1L WDR24 WDR36 WDR47 WNK1 WNT10B WNT7B WTAP WWTR1 XBP1 XPA XRCC2 XTBD1 YAE1 YAF2 YDJC YIPF4 YJU2 YRDC YTHDF2 YWHAH ZBED1 ZBED4 ZBED5 ZBTB12 ZBTB26 ZBTB33 ZBTB35 ZBTB38 ZBTB43 ZBTB7A ZBTB8A ZC3H12C ZC3H4 ZC3H7A ZC3H8 ZC3HC1 ZCCHC10 ZCCHC8 ZCCHC9 ZDHHC6 ZFAND2A ZFAND5 ZFP36L1 ZFP36L2 ZFPL1 ZFTA ZFX ZHX2 ZHX3 ZIC2 ZIC5 ZKSCAN2 ZKSCAN8 ZMIZ1 ZMYM5 ZNF124 ZNF140 ZNF146 ZNF148 ZNF160 ZNF197 ZNF202 ZNF212 ZNF23 ZNF24 ZNF251 ZNF26 ZNF260 ZNF263 ZNF280C ZNF282 ZNF292 ZNF3 ZNF304 ZNF320 ZNF326 ZNF35 ZNF362 ZNF367 ZNF395 ZNF407 ZNF41 ZNF426 ZNF440 ZNF473 ZNF480 ZNF484 ZNF503 ZNF510 ZNF524 ZNF548 ZNF550 ZNF562 ZNF580 ZNF584 ZNF586 ZNF593 ZNF614 ZNF618 ZNF622 ZNF627 ZNF654 ZNF672 ZNF680 ZNF691 ZNF70 ZNF703 ZNF71 ZNF710 ZNF713 ZNF740 ZNF747 ZNF768 ZNF777 ZNF783 ZNF785 ZNF787 ZNF791 ZNF805 ZNF841 ZNF865 ZSCAN29 ZSCAN32 ZSCAN5A ZSWIM6 ZWINT ZXDB ZYG11B

Column: supp_073528.119_Supplemental_Table_S3.xlsx-Sheet1-Gene_Symbol
Caption: Supplemental Material
Genes (86): ACOX1 ATP2A1 ATP5F1C BAG2 C1QBP CACYBP CAPZA1 CAPZA2 CAPZB CDK1 CDK4 CKAP4 CNOT1 CNOT10 CNOT11 CNOT12 CNOT2 CNOT3 CNOT6 CNOT6L CNOT7 CNOT8 CNOT9 CP CTTN DNAJA2 DNAJB4 DPM1 EIF3E EIF4G1 EMD EPRS1 FASN FLNB GGNBP2 GPBP1L1 GTF3C2 HELZ IMMT LARP1 LARP4 MRPL12 MRPL15 MRPL19 MRPL44 MRPS2 MRPS7 NDUFA9 NDUFS3 NONO NUFIP2 NXNL1 OBI1 PABPC1 PABPC4 PABPC4L PAIP1 PCMT1 PLEC POLR2C PPP2CA PPP3CA PRDX3 PSME3 RALY RAVER1 RPL13 RPL23 RPL26L1 RPL27 RPS16 RPS25 RPS9 RTRAF SEC16A SERBP1 SLC25A11 SLC25A12 STOM TAF15 TIMM23B TMPO TOB2 VCP XRCC5 YWHAZ
